Paper: PMC4614258
Source: Rummagene, which extracts columns of genes from supplementary tables. Genes are given as human symbols even where the study used another organism, and not in the table's order.

Column: srep15387.nxml--Sample_codes; srep15387.nxml--Samples
Caption: As examples, PL decay curves recorded on G1–G3 are presented in Fig. 4, while **Table 3**  Equivalent decay times (τeq) of the Tb3+ (λe = 541 nm) and Cu+ (λem = 496–500 nm) emissions for samples G1-G8λexc (nm)G1G2G3G4G5G6G7G8
Genes (6): BAG6 C6orf47 CLIC1 GPANK1 MSH5 PRB3
